Paper: PMC5070780
Source: Rummagene, which extracts columns of genes from supplementary tables. Genes are given as human symbols even where the study used another organism, and not in the table's order.

Column: pone.0164461.s002.docx-0-Gene_symbol
Caption: of DE genes for the three comparisons are provided in supporting information files (S1, **S2**)  Differentially expressed genes in the NP subjects when compared with the NN group.Genes with an FDR<0,05 and a Log2 fold change (Log2FC) <-1 or >1 were considered as differentially expressed.(DOCX)  Click here for additional data file
Genes (60): CCR8, DYNLT1, SAMD3, RPL36A-HNRNPH2, GZMB, RPL26, HRH4, FUCA1, GCA, RPS23, RPL37, TPT1, RNASE4, GNG11, DCHS1, SULF2, CNTNAP1, IL33R, PRSS23, LTC4S, ZNF467, CSPG4, LTA4H, OASL, EVA1B, CNTD1, FBP1, P2RY14, RAB44, PAPLN, RPLP2, TNFRSF13C, ADGRL1, RPS15, ACE, ESM1, KLF16, NOTCH3, ASB2, TAC3, IDO1, TMEM119, OAF, OVCA2, TTYH3, BHLHE40, CASKIN1, NPDC1, IGFBP7, LTF, CFB, CLNK, CAMK2N1, ANXA8L1, ZNF580, SVOPL, ATP6V0A4, N4BP3, ADAMDEC1, PI16

Column: pone.0164461.s001.docx-0-Gene_symbol
Caption: lists of DE genes for the three comparisons are provided in supporting information files (**S1**)  Differentially expressed genes in the PP subjects when compared with the NN group.Genes with an FDR<0,05 and a Log2 fold change (Log2FC) <-1 or >1 were considered as differentially expressed.(DOCX)  Click here for additional data file
Genes (113): KLF16, IER5L, HS3ST6, TNFRSF13C, CYSLTR2, TMEM119, IL23R, DCHS1, MIF, TUBB4A, USHBP1, MOV10L1, CENPU, GP1BB, ATP6V0A4, DACH1, SOCS2, EIF4EBP1, HIC1, RIBC1, NOTCH3, BHLHA15, SLC2A6, HES4, NUPR1, FBP1, SPARC, B4GALNT4, TTYH3, PLXND1, CSPG4, ALOX15, CLNK, PKD2L2, EBF4, ZNF580, KLRC2, NRXN2, EPB41L4A, LDLRAD3, SAMD3, ZNF467, OSTN, NPDC1, GAPT, PAPLN, HRH4, ANKRD33, ADRB3, GPBAR1, PI16, PRSS23, HPGD, CHRM3, SYT11, KLRD1, GP9, OTOA, OVCA2, IGFBP7, GZMB, ZNF444, ITGA1, ADAMDEC1, SLC45A3, KLRK1, IL33R, MROH6, CTTNBP2NL, FAM20C, SLC43A3, SUCNR1, CCR10, RORC, CCM2L, TRIM47, TRPC6, PRKCG, ODF2L, ASB2, P2RY14, TSPAN33, LYPD6, CENPQ, DNAAF4, GCA, ALOX5, OAF, B3GNT7, TPT1, IDO1, SVOPL, EFEMP1, IL5RA, EVA1B, PNPLA1, PPP1R3C, ESM1, CCR8, GAS1, MMP14, RIMBP3B, PRUNE2, SLC2A10, TEX12, ADORA3, RPLP2, ACSM3, PYCR1, RAB44, LTC4S, TUBB2B, NIPAL2

Column: pone.0164461.s004.docx-0-Target_gene
Caption: to immune function was investigated and the effect of such regulation is summarized in **S4 Table**  Effects of gene regulation by miRNAs on the immune functions.(DOCX)  Click here for additional data file
Genes (6): AP2A1, TTYH3, HIC1, IMPDH1, ZBTB4, ARL2
